Paper: PMC12532695
Gene lists read by software from the paper's tables and supplementary files (Rummagene). Names were converted to human gene symbols, whatever the organism studied; row order is not kept.

Column: 43587_2025_965_MOESM3_ESM.xlsx-S_Table_4-Unnamed_1
Genes (596): ABHD14B, ACAA1, ACHE, ACSL1, ACY1, ADAMTSL1, ADH1A, ADH1C, ADH4, ADIPOQ, ADSS1, AGRN, AKR1C3, ANGPTL1, ANXA1, APBB1IP, APCS, APEX1, APOB, APOE, APOF, APOL2, APOO, APP, APPL2, AQP1, ARFGAP1, ARFGEF3, ARG1, ARHGAP26, ARL2, ARL8B, ARPC1B, ART3, ASAH1, ASB9, ATG3, ATG7, ATG9A, ATP1B2, ATP2B2, ATP5F1D, ATP5MC3, ATP5ME, ATP6V0A1, ATP6V0D2, ATP6V1B2, ATP6V1D, ATP6V1E1, ATP6V1H, ATP9A, AZGP1, B3GAT1, BCAN, BCAP31, BCAS3, BCDIN3D, BIRC2, BLMH, BPHL, C1QA, C1QB, C1QC, C1QTNF4, C1S, C1orf56, C3, C4A, C4B, C4BPA, C7, C9, CACNB4, CADM1, CADM2, CALML3, CAMKK1, CAPG, CAPS, CASP1, CASP14, CBLN2, CBR1, CBR3, CCDC22, CCN2, CD163, CD2, CD44, CD74, CD9, CDA, CDC73, CDIP1, CDSN, CEP170, CFB, CHAD, CHADL, CHGA, CHGB, CHI3L1, CHMP6, CHRDL1, CHST15, CKM, CLCN6, CLIC1, CLSTN1, CLTCL1, CLU, CMTR1, CNDP1, CNTFR, COL1A1, COL1A2, COL23A1, COL25A1, COL2A1, COL9A3, COLGALT1, COPB2, COPS8, COX7A2L, CP, CPE, CPLX1, CPLX2, CPM, CPS1, CPT1A, CREG1, CROCC, CRP, CRTAC1, CRTC1, CRYZL1, CSTA, CSTB, CTF1, CTHRC1, CTSB, CTSD, CTSV, CUTA, CXCL12, CYBA, CYBB, DAZAP2, DBT, DCAF10, DCD, DCUN1D1, DCUN1D5, DDI2, DDRGK1, DDX3X, DEFA1, DHRS7, DIPK1C, DKK2, DKK3, DLGAP1, DNM1, DSC1, DSC2, DSC3, DSG1, DSG2, DUT, EIF4A1, EIF4E, EIF5, EMC2, ENAH, ENPP6, ENTPD1, EPDR1, EPHB1, EPHB6, ERBB2, ERH, ERLIN2, ERN1, ESM1, ESYT1, ETF1, EZR, F3, F8A1, FAS, FBP1, FDPS, FGF1, FGFR1, FGG, FILIP1, FLRT2, FLT1, FMNL1, FN3KRP, FOLR1, FOXO1, FRZB, FSD1L, FTCD, FTL, FXYD7, FZD1, GAA, GABRA1, GAS1, GATM, GDF10, GDF2, GFAP, GFRA2, GFUS, GGCT, GH2, GHR, GNB4, GOLGA1, GPC1, GPC4, GPC5, GPD1, GPNMB, GREM2, GRK4, GRM2, GRN, GSPT1, GSTA2, GUSB, H1-0, H1-5, H3C1, HAVCR2, HBQ1, HDLBP, HLA-DPA1, HLA-DRA, HMGB1, HMGCS1, HNRNPAB, HOOK3, HPCA, HPX, HRNR, HS6ST1, HS6ST2, HSD17B8, HSDL2, HSP90AB1, HSPA6, HSPB6, HTRA1, IBSP, ICAM1, IFI16, IFNE, IGDCC4, IGFBP1, IGFBP2, IGFBP5, IGFBP7, IGLL1, IL1RAP, IL36A, IMPDH1, ING4, INHBC, INPP1, INTS3, IQGAP2, IRGQ, IST1, ITGAX, ITGB2, ITGB5, ITIH3, ITPK1, JAM3, KCTD17, KIRREL2, KLC2, KNG1, KPLCE, KPRP, KRT1, KRT13, KRT14, KRT16, KRT17, KRT19, KRT31, KRT5, KRT6A, KRT6B, KRT78, KRT81, KRT85, KRT9, LAMTOR1, LARP1, LCP1, LECT2, LEP, LGALS9B, LGI4, LHPP, LIN7B, LRP1, LRRC7, LRRN1, LSAMP, LTF, LY6H, LYSMD2, LYZ, LZTFL1, MAPT, MARCKSL1, MATN2, MBP, MDK, MECR, MEF2C, MELTF, METRNL, MGST3, MICOS13, MIF, MMP7, MMP8, MSMP, MSN, MXRA8, MYH2, MYH4, MYO6, NAGK, NAPRT, NBEA, NCAM1, NCAN, NCBP2AS2, NCCRP1, NCF2, NCOR1, NCSTN, NDP, NDUFA11, NDUFB6, NDUFS4, NEDD4L, NEDD8, NEFL, NEGR1, NELL2, NENF, NEO1, NEU1, NLGN2, NMB, NOMO2, NPTN, NPTX1, NPTXR, NRGN, NRXN1, NRXN2, NRXN3, NTN1, OGDHL, OGN, OLFM2, OLFML3, OLR1, OMD, OSTF1, OTULIN, P4HB, PABPN1, PAFAH1B2, PARP1, PARS2, PCDH10, PCDHGA6, PCSK7, PDK2, PDLIM3, PEF1, PFDN6, PFKP, PGBD5, PGK2, PGM2, PGP, PHGDH, PIP4P1, PLA2G7, PLAT, PLD3, PLEK, PLOD2, PLP1, PLTP, PLXNB2, POF1B, POP7, POSTN, POTEI, PPAT, PPFIBP2, PPP1CC, PPP2R3A, PPY, PRAG1, PRCP, PRKAR1B, PRR7, PRRT3, PRSS1, PRXL2B, PSAP, PSD, PSMB10, PSMB7, PSME1, PSMF1, PTGDS, PTGR3, PTN, PTPN5, PTPN6, PTPRC, PTPRD, PTPRU, PTRHD1, QSOX1, RAB31, RAB39B, RAB8A, RAB8B, RABGGTB, RABL6, RAC2, RAP1GAP2, RAPGEF6, RDH14, REG3A, RET, RGN, RPL14, RPL22, RPL3, RPL31, RPL34, RPS25, RPS6KB2, RRAGC, RSPO1, RSPO3, RTCA, RUNDC3A, S100A1, S100A10, S100A12, S100A13, S100A7, S100A8, SAMHD1, SBSN, SCARF2, SCIN, SCO1, SDC4, SDHD, SELE, SEMA4G, SEMG1, SERPINA1, SERPINA3, SERPINB1, SERPINB3, SERPINE2, SFRP1, SFRP5, SFTPB, SLC1A4, SLC2A1, SLC2A13, SLC2A3, SLC32A1, SLC4A4, SLC6A12, SLC7A14, SLIT1, SLIT2, SLITRK1, SLITRK3, SLK, SLPI, SMAP1, SMOC1, SMPD3, SNAP23, SNRPE, SNRPF, SOD3, SPARC, SPARCL1, SPC25, SPINK7, SPOCK1, SPOCK2, SPON1, SPP1, SPRR2D, SQSTM1, SRSF2, SRSF3, SRSF6, ST8SIA1, STUB1, STX12, STX1A, STX2, STX8, STXBP6, SUSD2, SVIP, SYT11, SYT5, SYT7, TAGLN, TAGLN3, TARDBP, TBC1D22B, TBC1D24, TBCA, TFF3, TFG, TFRC, TGFBI, TGFBR3, TGM1, TGM3, THSD7A, TIMM21, TIMM44, TIMM8A, TIMP3, TIMP4, TINAGL1, TJP1, TMCC3, TMED10, TMED9, TMEFF1, TMEFF2, TMEM163, TMPO, TOMM20, TP53I11, TPP1, TRAPPC13, TRAPPC4, TRAPPC5, TRMT61B, UBA1, UBE2C, UBL3, UBQLN2, UGDH, UNG, UQCC1, VAMP7, VAPA, VAT1, VEGFD, VGF, VIM, VPS29, VPS4A, VTI1B, WDR44, WFDC2, WNT10B, XYLT1, YWHAB, YWHAE, YWHAZ, ZW10

Column: 43587_2025_965_MOESM3_ESM.xlsx-S_Table_14-Unnamed_9
Genes (11): CCDC43, CDH7, CNDP1, LAMA4, MAT2A, NPTX2, PSMA5, SEMA4G, SSR1, TMEM9, TOR1AIP1

Column: 43587_2025_965_MOESM3_ESM.xlsx-S_Table_14-Unnamed_14
Genes (9): ASAP2, EFNB3, INIP, MVK, PRKRA, RLBP1, S100A8, SAR1B, VTN

Column: 43587_2025_965_MOESM3_ESM.xlsx-S_Table_14-Unnamed_28
Genes (11): AFM, AGRN, ALDOC, APOL2, FTO, HMGCS1, MAT1A, NOMO2, OTC, SORD, UAP1
